Paper: PMC5716930
Gene lists read by software from the paper's tables and supplementary files (Rummagene). Names were converted to human gene symbols, whatever the organism studied; row order is not kept.

Column: v1.xml-Table_1-Gene_symbol
Genes (19): BAG3, CXCL2, CXCL8, DNAJB1, EGR1, FOS, HSPA6, IFIT1, IFIT2, IFIT3, ISG15, MT1A, MT1E, MT1F, MT1G, MT2A, RASD1, SLC30A1, TMEM106A

Column: v1.xml-Table_2-Gene_symbol
Genes (30): ABCB10, ANKRA2, ANKRD12, ARHGAP42, ARRDC4, CEMIP2, CUL5, DHRS2, DNM3, FAABTP, FSTL5, FZD6, HERC1, INTS2, KLF10, KLHL24, MAT2A, PDZD2, PLD6, PPM1D, PRKCA, SLC38A2, THBS1, TOP2A, TP53INP1, TXNIP, XPO1, ZFP30, ZNF45, ZNF670
